Paper: PMC11284103
Source: Rummagene, which extracts columns of genes from supplementary tables. Genes are given as human symbols even where the study used another organism, and not in the table's order.

Column: Table_9.xlsx-DMF_vs_CT_T3_Basal-Trait; Table_9.xlsx-NAT_vs_CT_T3_Basal-Trait; Table_9.xlsx-UNTR_vs_CT_T3_Basal-Trait; Table_9.xlsx-FTY_vs_UNTR_T3_basal-Trait; Table_9.xlsx-DMF_vs_UNTR_T3_Basal-Trait; and 11 more
Genes (6): IL4, IL5, IL10, IL2, TNF, IL6
